Paper: PMC5845381
Source: Rummagene, which extracts columns of genes from supplementary tables. Genes are given as human symbols even where the study used another organism, and not in the table's order.

Column: 12859_2018_2092_MOESM2_ESM.tsv--gene
Caption: 6a shows that DendroSplit disagrees even more strongly on Zheng et al.’s dataset of 174**2**  PBMC differential expression analysis. A one-versus-rest differential expression analysis based on independent Welch’s t-tests for the Zheng et al. PBMC dataset of 17426 cells, 908 features described in the main text. (TSV 10 kb)
Genes (122): ACRBP AIF1 AKR1C3 ANXA2 BANK1 CAVIN2 CCL4 CCL5 CCR10 CD14 CD160 CD38 CD68 CD74 CD79A CD79B CD8B CEBPD CENPM CFD CLIC3 CLU CMTM5 COTL1 CST3 CST7 CTSH CTSS CTSW DERL3 EAF2 FCER1G FCER2 FCGR3A FCN1 FGFBP2 GNG11 GNLY GP9 GPX1 GRN GZMA GZMB GZMH GZMK H2AC6 HLA-DMA HLA-DMB HLA-DPA1 HLA-DPB1 HLA-DQA1 HLA-DQA2 HLA-DQB1 HLA-DRA HLA-DRB1 HLA-DRB5 HOPX HVCN1 IGFBP7 IGLL5 IL32 IRF8 ITGA2B JCHAIN KLRB1 KLRC1 KLRC2 LGALS1 LGALS2 LGALS3 LILRA4 LRRC26 LST1 LYZ MPP1 MS4A1 MS4A6A MYL9 MYOM2 MZB1 NCOA4 NKG7 NPC2 NRGN PCLAF PF4 PLD4 PPBP PRF1 PSAP PTCRA PTGDS PTTG1 RBP7 RETN RUFY1 S100A11 S100A12 S100A8 S100A9 SAT1 SCT SERPINA1 SERPINF1 SPARC SPI1 SPIB SPON2 TCL1A TIMP1 TK1 TMEM176B TNFRSF17 TPM2 TREML1 TUBB1 TYMP TYROBP VPREB3 XCL1 XCL2 ZNF683
